Paper: PMC10804933 (part 12 of 19)
Source: Rummagene, which extracts columns of genes from supplementary tables. Genes are given as human symbols even where the study used another organism, and not in the table's order.

Column: mmc1.xlsx-Table_S7-Unnamed_59
Genes (1010): A1BG, AAGAB, ABCB6, ABCC11, ABHD14A, ABHD6, ABI3BP, ABT1, ABTB1, ACKR1, ACKR3, ACKR4, ACOX2, ACSL5, ACTR6, ACVR2A, ADAM22, ADAMTS4, ADAMTS5, ADARB2, ADCYAP1, ADGRA1, ADH4, ADIRF, ADORA2A, ADPRM, ADRA2A, ADRA2C, AEBP1, AFAP1, AFF3, AGA, AGAP9, AGBL2, AGTR1, AIM2, AIMP2, AJAP1, AJM1, AKT1S1, ALAS1, ALDH1A3, ALDH1L1, ALG10B, ALG2, ALG8, ALK, ALOX12, ANKRD35, ANTXR1, ANXA3, AP1S2, AP5Z1, APBA2, APBA3, APEH, API5, APOBEC2, APOL4, APRT, ARHGEF38, ARL14EP, ARL15, ARL5C, ARMC8, ARSB, ARSD, ARSK, ASAH2B, ASB13, ASCL1, ASCL2, ASMTL, ASS1, ATAD3C, ATF3, ATOSA, AVIL, B4GALT6, B4GALT7, B9D2, BACH2, BAG1, BAIAP2, BARHL1, BAZ1A, BAZ2B, BBLN, BBS12, BBX, BCDIN3D, BCL7A, BEST3, BEX4, BEX5, BHMT2, BLACAT1, BLOC1S1, BMP5, BPNT1, BRD3OS, BTC, BTG1, BTG2, BYSL, C12orf43, C12orf60, C14orf119, C19orf18, C19orf53, C1QTNF3, C1RL, C1orf159, C1orf226, C2orf15, C2orf81, C3orf22, C4BPA, C6orf52, C7orf33, C8orf89, CABP7, CACNA1A, CACNG3, CALHM6, CAMK4, CAPS, CASZ1, CBFA2T2, CBLL1, CBR1, CBX2, CCDC127, CCDC13, CCDC152, CCDC177, CCDC181, CCDC196, CCDC38, CCDC83, CCDC97, CCNH, CCT6B, CD22, CD248, CD302, CD72, CD9, CD96, CDC26, CDC37L1, CDC42EP3, CDH15, CDH22, CDHR2, CDIPT, CDK11A, CDK15, CDK2, CDK6, CDKN1B, CDT1, CECR2, CEMIP, CENPB, CENPQ, CERKL, CFAP119, CFAP126, CFAP298, CFAP57, CHCHD7, CHD1L, CHD7, CHRDL1, CHRM5, CHRNB1, CIAO2B, CIMAP1B, CISD3, CLCF1, CLP1, CLPX, CLVS1, CLVS2, CMC4, CNDP1, CNKSR2, CNR1, CNTN2, COA6, COL12A1, COL8A1, COPS3, COQ2, CORO1C, CORO2B, COX14, COX18, COX7A2L, CPB1, CPEB4, CPHXL, CPLX1, CRABP1, CRACR2B, CREB3L4, CRHR1, CRNKL1, CRTAC1, CSTF2T, CTBP2, CTNNAL1, CTXN3, CUBN, CXCL13, CYB561D1, CYB5R1, CYB5R4, CYGB, CYP26C1, CYP27C1, CYP3A7, DAZL, DBR1, DCAF11, DCAF13, DCC, DCUN1D2, DDIT3, DDX59, DECR1, DEDD, DHFR2, DHRS3, DISP3, DLK2, DLL1, DLL3, DMGDH, DNAAF2, DNAAF3, DNAJC12, DNAJC19, DNAJC28, DNAJC5G, DNMT3B, DOCK11, DPAGT1, DPF3, DPP6, DPY19L3, DRC11, DSCAML1, DSCC1, DSE, DUOX1, DUSP10, DUSP23, DUSP26, DUSP5, ECH1, EEF1E1, EFCAB10, EGFR, EID2B, EML6, EN2, ENKD1, ENOX2, ENPP5, ENTPD7, EPM2A, ERICH2, ERICH6B, ERV3-1, ESPN, ETAA1, ETF1, EVA1C, EXPH5, EXTL3, F10, F12, F13A1, FABP7, FADD, FAM114A2, FAM181B, FAM229A, FAM229B, FAM32A, FAM43B, FBL, FBP1, FBXL8, FBXW10, FGF13, FIGNL2, FKBP14, FKBP4, FLG, FMO3, FNDC1, FNDC7, FOCAD, FOXN2, FRAT1, FSHR, FSTL5, FXYD1, FYCO1, FZD10, FZD3, G6PC3, GABRR2, GAD1, GAD2, GASK1A, GBA1, GCHFR, GCNT2, GDF10, GEMIN2, GEMIN4, GEMIN6, GFRAL, GGPS1, GIN1, GJA1, GLB1L, GLB1L2, GLCCI1, GLCE, GLI4, GLIPR1L1, GLIPR2, GLOD4, GLP1R, GLRA1, GLRA2, GLRX2, GMFB, GNAI1, GNG3, GNG5, GNRHR, GOLGA6L2, GOLGA7, GORASP2, GPATCH11, GPATCH4, GPN2, GPN3, GPR137C, GPR156, GPR176, GPR18, GPR37L1, GPRIN1, GREB1L, GRHL1, GRIA3, GRIA4, GRPEL1, GRPEL2, GRWD1, GSE1, GSKIP, GSTM4, GTF2E1, GVQW3, GYPE, H2AC11, H2AC13, H2AC21, H2AC25, H2BC18, H4C4, HCCS, HDHD2, HDX, HES6, HHIP, HIGD1C, HIGD2A, HINT1, HOMER1, HOMEZ, HOXA3, HOXB3, HOXD3, HSBP1L1, HSD17B1, HSD17B13, HTR5A, HTRA2, HYPK, IBA57, IFI27L2, IFIT1, IFIT2, IFIT3, IGFBP5, IGFBPL1, IL5RA, ING3, INTS13, INTS6L, IRX3, IRX6, ITGA4, JARID2, JKAMP, JMJD7, JMY, KARS1, KCNA2, KCNF1, KCNH8, KCNIP3, KCNJ6, KCNK1, KCNN1, KCTD1, KCTD14, KCTD18, KDM8, KIAA0513, KIAA1958, KIRREL1, KIRREL2, KIT, KLHL13, KLHL14, KLHL8, KLK4, KRABD1, KRAS, KRT10, KRT222, KRTCAP3, KTI12, L3MBTL3, LACTB2, LAMA5, LAMB4, LAMP5, LDB3, LEMD1, LHX1, LHX5, LIG4, LIN9, LINGO3, LLGL2, LMO4, LMX1A, LOX, LRCH1, LRRC38, LRRC69, LYG1, LYPD5, LYRM2, LZTS2, MAB21L1, MACROH2A2, MAD2L1BP, MAGI1, MAL2, MAML3, MAMSTR, MAP1LC3B2, MAP2K5, MAP3K13, MAPK10, MAPK13, MAT2B, MCC, MCOLN2, MCTP1, MDFI, MDFIC, MDK, MEA1, MED11, MED26, MEGF10, MEGF11, MEIS1, MFAP3L, MFAP4, MGAM, MGAT4C, MIEN1, MKNK2, MLLT3, MLST8, MMAA, MMP21, MMUT, MOAP1, MORN2, MOSPD1, MPHOSPH10, MPST, MRAP, MRM3, MRPL12, MRPL4, MRPL43, MRPL58, MRPS15, MRPS17, MRPS33, MRTO4, MSI1, MSRA, MSRB1, MT1F, MT1X, MTIF3, MTNR1B, MTRES1, MTTP, MTX1, MYCL, MYG1, MYH15, MYL11, MYO1H, MYO3A, NAA38, NABP2, NANOS1, NARS2, NAV1, NDP, NDUFA11, NDUFAB1, NDUFS3, NENF, NETO1, NEURL2, NEUROD1, NEUROD2, NEUROG2, NFIA, NFIB, NHERF1, NHLH1, NHLH2, NKAIN1, NKAIN2, NLRP2, NMB, NNAT, NOL4, NOL8, NOP16, NOXO1, NPAP1, NPC2, NPFFR1, NPHS1, NPTX1, NPTX2, NR1H2, NR1H3, NR2F6, NR4A2, NRBF2, NRCAM, NRIP1, NRIP2, NRXN3, NTAQ1, NTMT1, NTN1, NTS, NTSR1, NTSR2, NUDT17, NUDT22, NUTM2G, NXPE1, NXPH1, NXPH2, OARD1, OLFML2B, ONECUT2, OOEP, OPN3, ORAI3, OTX2, OXLD1, P2RY1, PABPC5, PAQR6, PARM1, PAX2, PAX3, PAX5, PAX7, PBX3, PBXIP1, PCBP1, PCDH8, PCDHA2, PCDHB11, PCDHB3, PCDHB4, PCDHGA1, PCDHGA10, PCDHGA7, PCSK1, PDC, PDCD2L, PDCD5, PDE12, PDE6B, PDGFD, PDK2, PDLIM1, PDZRN4, PELI2, PENK, PEX39, PEX7, PGAP1, PGBD4, PGD, PGM2, PHF10, PHF23, PHF6, PHYHIPL, PI15, PIGH, PIGO, PIGW, PIH1D1, PIK3R3, PIM3, PKHD1, PLAC1, PLAC8L1, PLCH1, PLCZ1, PLEKHM1, PLET1, PLGLB2, PLPP2, PLXNA2, PNMA8C, PNMT, PNP, PNPLA4, POLR1D, POLR3D, POLR3K, POPDC2, POU3F2, POU3F4, PPEF1, PPM1D, PPM1L, PPP1R13L, PPP1R3A, PPP1R3B, PPP4R3B, PPP6R1, PRAG1, PRDM13, PRDM6, PRDM8, PRELID1, PRKAB1, PRLR, PRODH, PROSER1, PRPF38A, PRPH2, PRPS1, PRR29, PRR35, PRR4, PRSS51, PRSS55, PSG8, PTBP3, PTCH1, PTF1A, PTPN7, PUS7, PYCR3, PYROXD1, PZP, RAB23, RAB33A, RAB36, RAB39B, RAMAC, RAMP3, RAP2C, RARRES2, RASSF10, RASSF8, RASSF9, RBM18, RBM42, RCAN2, RCL1, RERGL, REST, RFLNA, RGPD1, RGS16, RGS7BP, RHD, RHOF, RIBC2, RIDA, RIMBP2, RIT1, RNASEH2A, RND3, RNF122, RNF44, RNF7, ROBO3, RPA3, RPAP1, RPGRIP1, RPP25L, RPRML, RPS26, RPUSD2, RRP1, RRS1, RSL1D1, RSL24D1, RTL5, RUMY3, RUMY4, RUNDC3A, RWDD1, RYR3, S100B, SACK1H, SAMD11, SAMD13, SAPCD2, SAXO1, SCGB1A1, SCLY, SCO1, SCTR, SEMA3B, SERINC5, SERPIND1, SERTAD4, SESN3, SETBP1, SFXN2, SGK2, SGSH, SGTB, SH3BGR, SH3GL2, SHC4, SHLD3, SHOX2, SHROOM1, SKOR1, SLC10A4, SLC12A9, SLC25A11, SLC25A4, SLC25A41, SLC25A48, SLC26A3, SLC28A2, SLC2A14, SLC30A3, SLC30A5, SLC32A1, SLC35B3, SLC35F2, SLC35F3, SLC35F4, SLC39A1, SLC46A1, SLC4A8, SLC6A20, SLC6A5, SLC9C1, SLCO4A1, SLFN12, SLITRK1, SLN, SLU7, SMCO2, SMIM35, SMNDC1, SMTNL1, SMU1, SNCAIP, SNX21, SORBS2, SORD, SOX9, SP5, SPAG8, SPATA9, SPDYE16, SPHKAP, SPIN3, SPINK9, SPMIP1, SPMIP2, SPRY2, SRR, SSPN, SSR3, ST18, ST8SIA1, STK17A, STX6, SUGCT, SUSD5, SV2C, SYCE1L, SYF2, SYN1, SYT2, SYT6, SYVN1, TAGLN3, TBX15, TCEA1, TCEA3, TCEAL3, TCEAL5, TCEAL7, TCEAL8, TCEANC, TCP10L, TCP11L2, TEAD3, TEDC1, TEKTIP1, TEX261, TFAP2A, TFAP2B, TFAP2D, TFDP2, TGFB2, TGIF2, THAP5, THAP7, THEM4, THNSL2, THOC3, THOC6, THSD7A, TIAM1, TICAM2, TIGD6, TIMP4, TINCR, TLL1, TMC2, TMEM100, TMEM121B, TMEM17, TMEM178A, TMEM213, TMEM215, TMEM243, TMEM265, TMEM38B, TMEM71, TMPRSS11A, TMPRSS11D, TMPRSS9, TMUB1, TNFSF13B, TOMM34, TOX3, TP53, TPBG, TPH1, TPRG1L, TRAM1L1, TRAPPC6A, TRIM21, TRIM52, TRIM54, TRMT1, TRPC5, TRPC5OS, TSLIG3B, TSPOAP1, TSPYL4, TSR1, TSSC4, TTC29, TTLL1, TUBG1, TUBGCP5, TUBGCP6, TUFT1, TUT1, TWIST1, TYSND1, TYW3, TYW5, UBE2D1, UBE2E3, UBXN7, UCP1, UNC5C, UNCX, UNKL, UQCC3, USP18, USP20, USP44, UTP20, VAMP4, VASH2, VASN, VCAM1, VCAN, VCF2, VCPKMT, VEPH1, VIPR2, VPS4B, VTCN1, WFDC1, XAB2, XKR4, YIPF3, YIPF6, YPEL2, YPEL4, ZBED3, ZBED5, ZBTB16, ZBTB18, ZBTB26, ZBTB33, ZBTB34, ZBTB37, ZBTB45, ZC2HC1B, ZC3H11A, ZFP62, ZFPM2, ZHX2, ZIC1, ZIC3, ZKSCAN3, ZNF10, ZNF117, ZNF16, ZNF17, ZNF180, ZNF181, ZNF22, ZNF225, ZNF24, ZNF256, ZNF287, ZNF30, ZNF334, ZNF33A, ZNF34, ZNF385B, ZNF415, ZNF416, ZNF418, ZNF423, ZNF433, ZNF484, ZNF485, ZNF493, ZNF503, ZNF521, ZNF536, ZNF564, ZNF565, ZNF576, ZNF582, ZNF587B, ZNF646, ZNF670, ZNF749, ZNF77, ZNF888, ZNRD2, ZSCAN12, ZSCAN20, ZSCAN25, ZSCAN30, ZSCAN32, ZSCAN5A

Column: mmc1.xlsx-Table_S7-Unnamed_60
Genes (1103): ABCB5, ABCC3, ABHD10, ABHD17B, ABRACL, ABRAXAS1, ABT1, ABTB2, ACKR3, ACMSD, ACSL5, ACTL6A, ACVR1, ACVR1C, ACVR2B, ADAMTS5, ADARB2, ADH4, ADH6, AFG2B, AKAP17A, AKAP5, AKAP9, AKIRIN2, AKNA, AKR1C1, AKR1C2, ALDH1L2, AMER1, AMER2, AMER3, AMOTL2, ANAPC15, ANAPC2, ANKRD50, ANKUB1, APBA3, APOL4, ARF5, ARFGAP2, ARHGAP23, ARHGAP30, ARHGEF2, ARL10, ARL4C, ARL4D, ARMH4, ARRDC3, ARSF, ARX, ASAH2B, ASB14, ASB8, ASCL1, ASF1A, ASNSD1, ASPHD1, ASTN1, ATCAY, ATMIN, ATP7A, ATRNL1, ATXN1L, ATXN7L3B, AUNIP, B4GALNT1, BAHCC1, BCDIN3D, BCL10, BCL11A, BCL11B, BCL9, BCOR, BEND4, BEND5, BFSP2, BIRC2, BLOC1S3, BLOC1S4, BMF, BMP3, BMPER, BORCS6, BPNT1, BRD3, BRD9, BRF2, BRINP2, BTBD6, BTG1, BUD13, C10orf88, C10orf90, C11orf96, C12orf42, C14orf132, C1QTNF7, C1orf216, C3orf38, C6orf58, C8orf33, C8orf58, C8orf82, CAB39L, CABP5, CACNG4, CACTIN, CACYBP, CADM1, CALB2, CAPN14, CARM1, CASP2, CBFA2T3, CBX2, CBX3, CBX4, CBX8, CCAR2, CCDC112, CCDC121, CCDC142, CCDC152, CCDC174, CCDC71L, CCDC73, CCDC88A, CCDC97, CCK, CCNE2, CCNG2, CCNJ, CCNK, CCSAP, CCSER1, CD24, CDC14B, CDC42EP3, CDC42EP4, CDCA7, CDCA7L, CDH2, CDK11A, CDK5R1, CDKL5, CDKN1B, CDKN2AIP, CDR2L, CELSR2, CEMIP2, CENPV, CEP68, CEP95, CERK, CERS5, CFAP410, CHD3, CHML, CHMP1B, CHMP7, CHPF2, CILK1, CITED2, CLGN, CLIC4, CLIP3, CLP1, CMKLR2, CMPK2, CNDP1, CNOT3, COL9A3, COMMD2, CORO2B, CPHXL, CPTP, CRACD, CRB1, CRCP, CREBZF, CRMP1, CRNKL1, CSDC2, CSRNP3, CSTF2T, CTC1, CUX1, CUX2, CX3CL1, CXCL13, CXCR4, CXXC4, CYB5R1, CYBC1, DACH2, DACT1, DAGLB, DAO, DAPK1, DBN1, DCAF4L2, DCHS1, DCLK2, DCX, DDX47, DDX49, DDX5, DDX54, DDX6, DHFR2, DHX38, DIMT1, DIRAS1, DIRAS3, DLG3, DLGAP4, DLX1, DLX2, DLX5, DLX6, DMAC2, DNAAF2, DNAH11, DNAJA1, DNAJC30, DNMT3B, DOCK11, DOHH, DPF1, DPH1, DPYSL3, DPYSL4, DRAXIN, DRD2, DRP2, DSCAML1, DUSP11, DUSP19, DUSP4, DYNC1I2, DYRK1B, EBF4, ECI2, EDARADD, EFNA2, EFNB1, EFNB2, EFS, EHD1, EID1, EIF4EBP1, EIF5, ELF2, ELFN1, ELFN2, ELMO1, ELOVL2, ENO4, EOLA1, EPHA3, EPHA5, EPN1, EPX, EQTN, ERAP2, ERBB4, ERICH2, ERO1B, ERV3-1, ESPN, ESS2, EXOC8, EYA1, F8A1, FAM110A, FAM110B, FAM131B, FAM135B, FAM161B, FAM194C, FAM20C, FAM217B, FAM219B, FAM222A, FAM89B, FANCF, FASTKD5, FBXL3, FBXO21, FBXO46, FBXW10B, FEM1A, FEZ1, FGD3, FHL2, FIZ1, FJX1, FKBP7, FLAD1, FLRT1, FNBP1, FNDC5, FOXG1, FOXO3B, FOXO6, FRAT1, FRAT2, FSCN1, FTSJ1, FZD2, GABPB1, GABRR1, GAD1, GAD2, GADD45G, GALP, GAS2L3, GCC1, GDAP1, GDAP1L1, GEMIN4, GFOD2, GLIS2, GNA11, GNRHR, GP1BA, GPATCH1, GPC2, GPD1, GPKOW, GPR153, GPR161, GPR173, GPR19, GPRC5B, GPRIN1, GPSM1, GRIA1, GRIK3, GRIP1, GRIP2, GRM6, GRWD1, GSE1, GSTA4, GSTT2B, GSX2, GTF2IRD2B, H1-0, H1-10, H1-4, H2AC13, H2AC15, H2AC17, H2AC20, H2AC21, H2AC6, H2AC7, H2BC15, H2BC18, H2BC21, H2BC3, H2BC5, H3C1, H3C10, H3C12, H4C11, H4C13, H4C15, H4C3, H4C4, HDAC11, HDAC5, HEMK2, HERPUD2, HEXD, HIGD1C, HILPDA, HINFP, HIRIP3, HIVEP3, HNRNPA0, HNRNPA1L2, HOMER3, HPS6, HSD17B13, HSPA14, HSPB3, HSPBP1, HTATSF1, HTD2, HYPK, IDH2, IER5, IFI44, IGF2BP1, IKZF4, IL17RD, IL20RB, IL7, ILF3, IMP3, INA, INF2, ING1, ING4, INHBB, INIP, IRF2BP1, IRF2BPL, JAZF1, JMJD4, JMJD6, JRKL, KALRN, KANSL2, KBTBD6, KBTBD7, KCNAB3, KCNC2, KCNF1, KCNH8, KDM6B, KEAP1, KHDRBS1, KIAA0408, KIAA1191, KIAA1586, KIAA1958, KIF21B, KIF26A, KIF2A, KIF3C, KLF13, KLF7, KLHL11, KLHL26, KLHL7, KLHL9, KRABD1, KRABD2, KTI12, LAIR1, LAMB4, LBH, LCA5, LDAF1, LDB1, LDLRAD4, LDOC1, LHFPL3, LHX4, LHX6, LIN9, LMBR1L, LMO4, LONRF3, LRCH2, LRRC14, LRRC37A, LRRC40, LRRC57, LRRC61, LRRC8B, LRRTM2, LSG1, LSMEM2, LSP1, LZTS1, MACO1, MAD2L1BP, MAD2L2, MAF, MAFB, MAGEF1, MAML1, MAP1S, MAPK6, MAPK7, MED11, MED17, MEGF9, MEIOC, MEIS3, MEPCE, MET, METAP1D, METTL17, METTL23, MEX3A, MEX3B, MEX3D, MICAL1, MIDN, MINDY2, MIS18A, MKRN1, MLLT1, MMP11, MMP2, MN1, MOB3B, MOB4, MOGS, MOSPD1, MPHOSPH10, MPPED1, MPPED2, MPZ, MRM3, MRPL30, MRPL44, MRPL58, MSANTD4, MTA2, MTCL1, MTCL3, MTSS1, MYD88, MYO18A, MYT1, NAB2, NAT16, NAV3, NBPF12, NECAP1, NEDD4L, NES, NETO2, NFIL3, NFYA, NHSL3, NKIRAS2, NKX2-1, NLRP2, NOL4, NOP16, NPAS1, NR2E1, NR2E3, NRIP2, NRL, NRXN3, NTN4, NUB1, NUDT10, NUP160, NUP62, NXPH1, NXPH2, OBI1, OBSCN, OGG1, OPN3, OR51D1, PABPC5, PAIP2, PAK2, PAM, PANX1, PANX3, PARP1, PARP11, PARP16, PAX8, PBX1, PCDH11X, PCDH11Y, PCDHA10, PCDHA13, PCDHA2, PCDHA4, PCDHA5, PCDHA9, PCDHB11, PCDHB12, PCDHB15, PCDHB2, PCDHB3, PCDHB4, PCDHB5, PCDHB6, PCDHB7, PCDHB9, PCDHGA1, PCDHGA11, PCDHGA3, PCDHGA9, PCIF1, PDCD11, PDCL, PDE12, PDE4D, PDE4DIP, PDE6A, PDGFD, PDIK1L, PDP1, PDRG1, PDZRN3, PDZRN4, PET117, PEX12, PFN2, PGBD2, PHAX, PHETA1, PHF21B, PHF6, PHRF1, PHYKPL, PID1, PIK3R2, PIP5K1B, PJA1, PKD1L3, PKLR, PLAAT2, PLEKHG5, PLEKHO1, PLET1, PLGLB2, PLK2, PLPP5, PLS3, PMPCA, PNMA1, PNRC1, POGK, POLDIP3, POLR2J2, POLR2J3, POU3F1, POU3F3, POU3F4, POU6F1, PP2D1, PPIL2, PPM1N, PPP1R13L, PPP1R14B, PPP1R15A, PPP1R3B, PPP1R9B, PRIM1, PRKCA, PRKD1, PRKX, PRLHR, PROSER1, PRPF39, PRPF8, PRR14, PRR36, PTK6, PURG, PUS3, PVR, PWWP3A, PXDC1, PXDN, QNG1, RAB1B, RAB24, RAB39B, RAB3D, RAB8B, RAI2, RAP2B, RARA, RBM15B, RBM18, RBM23, RBM42, RBM48, RBM4B, RBM7, RBP1, RCC2, RCOR2, RDX, REPS2, RERE, RESF1, RGPD1, RGS12, RHEX, RHOF, RIC8A, RIMKLA, RINT1, RIOX1, RIPOR2, RMI1, RNASEH2A, RND1, RND3, RNF122, RNF227, RNF32, RO60, RPAIN, RPL7L1, RPP25, RPS6KA2, RPUSD2, RPUSD4, RRS1, RSAD2, RSPRY1, RTF2, RTL5, RTL6, RTN2, RUNX1T1, RUSC1, RXRA, SACS, SALL1, SAMD14, SAP30, SAP30L, SARM1, SART1, SATB1, SBK1, SBNO2, SCGN, SCML2, SCRT1, SCRT2, SDF2, SDK2, SECISBP2, SEMA3B, SEMA3F, SEMA6C, SENP8, SEPTIN5, SERINC2, SERINC5, SERTAD4, SETBP1, SETMAR, SF3B2, SFT2D3, SH2B2, SH3BP2, SH3BP4, SHLD3, SHROOM1, SHROOM2, SHTN1, SIAH1, SIRT1, SIRT4, SIRT6, SIX3, SKA2, SLAIN1, SLC10A4, SLC13A4, SLC14A2, SLC16A13, SLC25A24, SLC26A5, SLC28A2, SLC32A1, SLC35E2B, SLC45A2, SLC46A1, SLC4A4, SLC67A2, SLC6A1, SLC9A2, SLC9A4, SLCO4C1, SLCO5A1, SLCO6A1, SLITRK1, SLITRK4, SMARCA5, SMARCB1, SMARCD1, SMARCE1, SMCR8, SMIM18, SMN2, SMPD3, SMTNL1, SMUG1, SNRNP27, SNRPD3, SNTG1, SNTG2, SNURF, SON, SOX1, SOX11, SOX12, SOX2, SOX4, SOX6, SP2, SP3, SP8, SP9, SPAG6, SPATA21, SPDYE1, SPDYE2, SPDYE21, SPDYE2B, SPDYE6, SPINK13, SPINK9, SPSB4, SPTY2D1, SRF, SRSF3, SSH2, SST, ST8SIA2, ST8SIA4, ST8SIA5, SUB1, SULT1A2, SURF6, SUV39H2, SVEP1, SVOP, SYF2, SYNCRIP, SYNE2, SYTL5, TADA2B, TADA3, TAF3, TAF5, TAF7, TBC1D10B, TBCC, TCAF1, TCF3, TCF4, TCOF1, TDG, TEPSIN, TET2, TET3, TEX29, TFIP11, TFPT, THAP1, THAP11, THAP3, THAP5, THAP7, THRB, TIGD3, TIGD5, TIMM29, TINF2, TIRAP, TLE2, TLE3, TLE5, TLE6, TMEM108, TMEM11, TMEM121B, TMEM123, TMEM131L, TMEM169, TMEM181, TMEM187, TMEM203, TMEM255A, TMEM39B, TMEM69, TMEM70, TMPRSS11A, TMPRSS12, TMSB15B, TNK1, TOMM40L, TOR1B, TOX2, TOX3, TPGS2, TRAPPC4, TRERF1, TRIM11, TRIM13, TRIM28, TRIM61, TRIM71, TRIOBP, TRMT10A, TRMT5, TRMT61A, TSHZ3, TSLIG2, TSPAN11, TTLL2, TTLL9, TTPAL, TUBB2B, TUBB3, TUFT1, TVP23B, TYR, U2AF1, UBE2I, UBE2L5, UBE2Q1, UBIAD1, UBL4A, UBN1, UBQLN2, UBTD2, UBTF, UCP1, UNC5D, UPF1, UPK1B, UPP2, USF1, USHBP1, USP11, USP19, USP27X, USP30, USP49, USP6, USPL1, UTP23, UTP3, VAMP3, VAV2, VAX1, VAX2, VEZF1, VGLL4, VIL1, VIP, VIRMA, VMAC, VSTM2A, VWCE, WDR86, WIZ, WNT7A, WRAP53, WRN, XAB2, YARS2, YPEL1, YTHDF2, YY1, ZBED1, ZBED3, ZBED4, ZBED6, ZBED8, ZBED8L, ZBTB14, ZBTB16, ZBTB17, ZBTB26, ZBTB40, ZBTB45, ZC3H10, ZC3H11A, ZC3H12C, ZC3H4, ZC3HC1, ZC4H2, ZCCHC3, ZEB2, ZFHX2, ZFP1, ZFP37, ZFP62, ZFP69B, ZFTA, ZFY, ZKSCAN1, ZKSCAN3, ZKSCAN4, ZNF117, ZNF138, ZNF146, ZNF17, ZNF180, ZNF181, ZNF184, ZNF195, ZNF213, ZNF22, ZNF221, ZNF223, ZNF225, ZNF230, ZNF250, ZNF253, ZNF254, ZNF256, ZNF260, ZNF281, ZNF286A, ZNF3, ZNF300, ZNF304, ZNF322, ZNF337, ZNF34, ZNF345, ZNF384, ZNF397, ZNF408, ZNF414, ZNF415, ZNF430, ZNF454, ZNF460, ZNF48, ZNF490, ZNF491, ZNF496, ZNF500, ZNF501, ZNF512B, ZNF518B, ZNF526, ZNF536, ZNF543, ZNF554, ZNF555, ZNF556, ZNF557, ZNF560, ZNF565, ZNF570, ZNF578, ZNF579, ZNF583, ZNF613, ZNF622, ZNF627, ZNF628, ZNF629, ZNF646, ZNF66, ZNF660, ZNF668, ZNF669, ZNF671, ZNF672, ZNF675, ZNF69, ZNF696, ZNF697, ZNF699, ZNF70, ZNF704, ZNF71, ZNF711, ZNF737, ZNF738, ZNF74, ZNF746, ZNF761, ZNF764, ZNF766, ZNF768, ZNF775, ZNF777, ZNF79, ZNF8, ZNF805, ZNF813, ZNF830, ZNF836, ZNF841, ZNF845, ZNF853, ZNF865, ZNF880, ZNF888, ZNF91, ZNF92, ZPBP, ZSCAN12, ZSCAN16, ZSCAN20, ZSCAN22, ZSCAN26, ZSCAN31, ZSCAN9, ZSWIM4, ZSWIM5, ZXDB

Column: mmc1.xlsx-Table_S7-Unnamed_61
Genes (996): AARD, ABCA2, ABCA5, ABCB6, ABCC11, ABHD14A, ABHD6, ACBD4, ACBD7, ACHE, ACOT6, ACOXL, ACRBP, ACSM4, ACTR3C, ACTR8, ACVR2A, ADAM18, ADAM29, ADAM8, ADAMTS20, ADARB1, ADARB2, ADCY1, ADGRG5, ADRA1A, AGAP5, AJAP1, AK5, AKAP1, ALAS1, ALCAM, ALDH4A1, ALKAL2, ALOXE3, AMIGO2, ANGPTL5, ANK1, ANKRD13A, ANKRD30B, ANKRD33B, ANKRD55, ANO1, ANO4, ANOS1, AP1G2, AP1M2, APCDD1L, ARC, ARFGEF3, ARFIP2, ARG2, ARHGAP20, ARHGEF33, ARMCX5, ARSL, ASCL2, ASGR1, ASIC2, ASNS, ASPHD1, ASPHD2, ATAD3C, ATG4A, ATP23, ATP2A3, ATP2B2, ATP2B3, ATP4A, ATP8A1, AUTS2, B3GALT5, B3GLCT, B3GNT4, B4GALT6, BACH1, BAIAP2L2, BCL11A, BCL6, BHMT2, BICDL1, BMAL1, BMP6, BRICD5, BTBD3, BZW2, C11orf87, C12orf75, C17orf58, C19orf73, C19orf81, C1QL3, C20orf204, C2orf15, C2orf80, C3orf18, C3orf49, C3orf80, C4orf33, C6orf52, C7orf33, CA4, CA8, CABP1, CABP7, CACNA1A, CACNA1B, CACNA1D, CACNA1G, CACNA2D2, CACNB4, CACNG2, CACNG3, CADM3, CADPS, CALB1, CALHM6, CAMK2B, CASQ2, CATSPERQ, CCBE1, CCDC122, CCDC148, CCDC149, CCDC178, CCDC22, CCDC24, CCDC38, CCDC97, CCKBR, CCL3, CCN5, CCNA1, CCT6B, CD163L1, CD247, CD55, CD8B, CDC40, CDH11, CDH12, CDH13, CDH18, CDH22, CDH3, CDH4, CDK2AP2, CDKN1C, CDS1, CES4A, CFAP144, CFAP418, CFAP53, CFAP68, CFD, CFTR, CGREF1, CHAT, CHD5, CHMP2B, CHRD, CHRM2, CHRNB4, CIART, CKMT1A, CKMT1B, CLCN4, CLEC2L, CLEC4A, CLMB, CMPK2, CNIH3, CNTD1, CNTN3, CNTN4, CNTN6, CNTNAP3B, CNTNAP4, CNTNAP5, COL14A1, COL18A1, COL24A1, COL26A1, COL4A4, COL6A5, COL6A6, COL7A1, COMTD1, CORIN, CORO6, CPB2, CPLX4, CPNE7, CPNE8, CPNE9, CRABP1, CRABP2, CRHBP, CRLF2, CRTC2, CRYBG1, CSRNP3, CTNNAL1, CTTNBP2, CTXN3, CUX2, CYP1B1, CYP2U1, CYP4X1, DAB1, DAO, DBP, DCDC2, DCDC2C, DCTPP1, DCUN1D2, DDX25, DDX51, DESI1, DEXI, DFFB, DGKH, DGKI, DHRS11, DHRS12, DHRS13, DIABLO, DISP3, DLGAP2, DLGAP3, DLK2, DMD, DMGDH, DNAH14, DNAJA4, DNAJC12, DNAJC5G, DNASE1L2, DNER, DNMBP, DOK5, DPF3, DPP10, DRC11, DRC5, DRP2, DSCAML1, DUS4L, DUSP10, DUSP14, DUSP26, DUSP3, DYRK3, EBF1, EBF3, EBP, ECE2, ECEL1, ECT2L, EDARADD, EDIL3, EFNA3, EFNA5, EGLN3, EHD3, ELAVL2, ELMOD1, ELOVL4, EMB, EML5, EML6, EMP3, ENPP1, ENPP3, EOLA1, EPB41L4B, EPCAM, EPHA3, EPHA5, EPHA6, EPHA8, EPHB6, EPHX4, EREG, ERICH2, ERMP1, ESPN, ESRP1, ESRRB, ETFBKMT, ETS2, EXOSC5, F10, FADS6, FAHD2A, FAM114A2, FAM124A, FAM153A, FAM163A, FAM171B, FAM241A, FAM43B, FAM78B, FAM81B, FAM9B, FBP1, FBXL8, FBXO15, FBXO2, FBXO24, FBXO44, FBXO45, FGD4, FGF13, FGF18, FIGNL2, FLG, FLNC, FLT3, FNDC1, FNDC5, FOXJ2, FOXP2, FREM3, FRMD3, FRRS1L, FSTL5, FTCDNL1, FUT8, FXYD7, GABRB2, GABRG2, GAD1, GAD2, GALNT17, GALNT18, GALNT7, GALNTL6, GALR1, GARIN2, GCHFR, GFRA1, GIPC2, GJA9, GJD2, GLIPR1, GLIS1, GLRX5, GNAI1, GNAT3, GPATCH4, GPC3, GPR135, GPR143, GPR157, GPR158, GPR160, GPR176, GPR26, GPR85, GPRASP1, GPRIN2, GRB14, GREB1, GRIA3, GRID1, GRIK1, GRIK3, GRIN1, GRIP1, GRM1, GRM4, GUCY1A1, GUCY1B1, GYPE, H2BC12, H3-7, H3C7, H4C8, HAGHL, HAPLN2, HAS1, HCN1, HCN2, HECW1, HEMK2, HEPH, HMGCLL1, HNRNPA1L2, HNRNPA1L3, HOMER1, HOOK1, HOPX, HRH3, HS3ST2, HS6ST2, HS6ST3, HSBP1L1, HSF4, HSPA14, HTR5A, HYAL1, HYLS1, HYOU1, IBA57, IFIT3, IFNLR1, IGFBP5, IGIP, IGSF22, IGSF5, IHH, IL11RA, IL12RB2, IL1RAPL2, IL36R, INHBA, INPP5J, INTS6L, IQANK1, IRX6, ISG20, ISG20L2, ITGA2B, ITGBL1, ITPKA, ITPR1, KCNA4, KCNAB1, KCNC3, KCNE1, KCNJ3, KCNJ9, KCNK1, KCNK2, KCNMA1, KCNMB2, KCNN2, KCNS2, KCTD19, KCTD8, KHK, KIF26A, KLF5, KLHDC9, KLHL11, KLHL13, KLHL14, KLHL17, KLHL3, KLHL34, KRT222, KRTCAP3, KSR2, LAMP5, LASP1NB, LDHAL6A, LECT2, LGI1, LGI2, LHX1, LIN28B, LINC02798, LINGO2, LMNTD2, LMO1, LNX1, LONRF3, LRGUK, LRP1B, LRRC38, LRRC3B, LRRC43, LRRC63, LRRC73, LRRTM1, LTB4R, LVRN, MAB21L1, MAGEC3, MAL2, MAMLD1, MAN2A2, MAP1LC3A, MAP3K21, MAP3K9, MAP7D2, MAPK13, MATCAP1, MATCAP2, MATN4, MBLAC2, MCOLN3, MCTP1, MDGA1, ME1, MED8, MEGF11, MEIOB, MESP1, METTL18, MFAP3L, MFN2, MGAT3, MGAT4C, MID2, MISP3, MMACHC, MNMIP1, MOB3C, MPLKIP, MPV17L2, MRM3, MRPS17, MSR1, MSRB1, MSS51, MST1, MTHFD2, MUC20, MUC3A, MYB, MYC, MYLK4, MYO3A, MYO3B, NAALAD2, NACAD, NAIF1, NAT10, NATD1, NBEA, NBPF20, NCEH1, NCR3LG1, NDRG1, NECTIN1, NETO1, NEUROG2, NEXN, NFIL3, NFKB2, NFS1, NGF, NIPAL2, NIPSNAP3B, NKAIN2, NLN, NOC4L, NOL6, NOLC1, NOP2, NOXO1, NOXRED1, NPFFR2, NPIPB15, NPM2, NPPC, NPR2, NPTX1, NR0B1, NRG1, NRK, NRSN1, NRXN3, NT5DC4, NTSR1, NTSR2, NUAK1, NUDT8, NUP93, NWD2, NXPH1, NXPH2, NYAP2, OGDHL, OLFM3, ONECUT2, OPRL1, OPRM1, OR2AG2, OR6A2, ORAI2, ORAI3, OSBP2, OTOGL, OTUB2, OTUD7A, OVGP1, P2RY1, P3H3, PABIR1, PACSIN1, PAPPA2, PAQR9, PARM1, PARP8, PATE2, PATJ, PAX2, PAX5, PCDH10, PCDH15, PCDH8, PCDH9, PCDHA1, PCDHA10, PCDHA4, PCDHA5, PCDHB11, PCLO, PCOLCE, PCP4, PCP4L1, PCSK2, PCYOX1L, PDE1B, PDE5A, PDGFA, PDXP, PDYN, PECR, PELI2, PEX12, PFKFB1, PFKFB2, PHF24, PHF5A, PHYHIP, PIGW, PILRA, PIP4K2C, PIP5K1B, PIPOX, PITPNM3, PKD1L1, PKLR, PKNOX2, PKP4, PLA2G4B, PLAC9, PLB1, PLCB4, PLCXD3, PLEKHD1, PLPPR1, PLXNA1, PLXNA4, PLXNC1, PNCK, PNMA3, PNMA8B, PNMT, PNOC, PNPLA7, POFUT3, POLR1B, POLR3G, POSTN, POU2AF3, PPARGC1A, PPFIA3, PPIC, PPL, PRB1, PRCD, PRELID2, PRELP, PRICKLE2, PRKCB, PRMT8, PRR35, PRRT3, PRRT4, PRSS3, PSENEN, PSG8, PSTK, PSTPIP1, PTCHD1, PTCHD4, PTCRA, PTGER3, PTK6, PTPN20, PTPRE, PTPRO, PTPRR, PUSL1, PVALEF, PYCR1, PYY, RAB11FIP1, RAB27B, RAB39B, RAB3C, RABGGTA, RABL3, RAE1, RAG2, RAPGEF6, RAPGEFL1, RASGEF1A, RASGRF1, RASGRP2, RAX, RBKS, RBMS1, RBMS3, RBP5, RCAN2, RELL2, REPS2, RGS6, RGS7, RGS7BP, RHBDL1, RHEBL1, RHOU, RIC3, RIMBP2, RIPPLY3, RNF19B, ROBO3, RORA, RPL26L1, RRH, RRP9, RSPO4, RTN4RL1, RUNDC3B, RUSC1, RWDD2A, RYR2, SAMD10, SAMD11, SAMD12, SAMD3, SARS2, SCARF2, SCART1, SCIN, SCN1B, SCN2A, SCN3A, SCO2, SCUBE3, SEC14L5, SEMA3D, SEMA4F, SEMA5A, SGCD, SGCZ, SGMS2, SH3GL2, SHANK2, SHBG, SHC4, SHISA7, SHISA9, SHLD3, SHROOM1, SIAH3, SIDT1, SIX4, SKOR1, SKOR2, SLC16A10, SLC16A13, SLC18A2, SLC18A3, SLC1A6, SLC22A14, SLC22A15, SLC22A4, SLC22A5, SLC24A2, SLC25A15, SLC25A41, SLC25A48, SLC26A3, SLC26A6, SLC27A2, SLC27A3, SLC27A6, SLC2A11, SLC30A3, SLC32A1, SLC35F2, SLC35F3, SLC35F4, SLC41A2, SLC45A1, SLC4A10, SLC5A2, SLC5A8, SLC6A1, SLC6A15, SLC6A5, SLC6A6, SLC7A14, SLC8A1, SLC9A5, SLC9C1, SLC9C2, SLCO4A1, SLIT2, SLITRK4, SLITRK5, SMCO2, SMKR1, SNAPC2, SNTG1, SNX10, SORBS2, SORCS3, SOWAHD, SOX15, SP5, SPATA2, SPDYE3, SPINT1, SPMIP1, SPOCK1, SPOCK3, SPRY3, SPTBN2, SPTBN4, SPTBN5, SRPRA, SRRM4, SSR3, SSUH2, ST8SIA2, ST8SIA4, ST8SIA6, STAB2, STAC, STAMBPL1, STEAP2, STN1, STPG1, STPG2, STX10, SUGCT, SULT1A1, SVBP, SYCE1L, SYDE2, SYN2, SYN3, SYP, SYS1, SYT1, SYT14, SYT16, SYTL4, TAF4B, TARS1, TBC1D4, TBC1D9, TCEA3, TCTA, TDRD5, TDRD6, TECTA, TEFM, TEN1, TENM2, TENM3, TESK1, TESMIN, TEX11, TEX30, TFAM, TFAP2A, TFAP2B, THBS2, THBS4, THEM4, THNSL1, TIFA, TINCR, TIRAP, TLL1, TMC2, TMEFF2, TMEM126A, TMEM141, TMEM150A, TMEM17, TMEM179, TMEM191C, TMEM196, TMEM200A, TMEM213, TMEM25, TMEM263, TMEM271, TMEM38B, TMEM41A, TMEM74, TMEM86B, TMEM88, TMTC2, TNFAIP2, TP53TG5, TPH1, TPO, TPRA1, TRAM1L1, TRDN, TRIM25, TRIM54, TRIM7, TRIP10, TRMT1, TRMT10A, TRNP1, TRPC3, TRPC4, TRPC5OS, TRPM3, TTLL2, TUB, TUBA8, TUFT1, TUNAR, TUSC1, TWIST2, TXNDC5, UBAP1L, UBE2D4, UCHL1, UNC5C, UNC5D, UNC79, UPP1, USP44, UTP25, VARS1, VAV3, VCAN, VEGFC, VGF, VIPR2, VMA22, VN1R1, VTCN1, VWA1, WDR53, WDR97, WNT4, WRAP53, WWC2, XKR4, XKR6, XYLT1, XYLT2, YIF1A, YIPF7, ZBED6, ZBTB14, ZBTB2, ZBTB32, ZBTB38, ZC2HC1B, ZC3H11B, ZC3H12B, ZFAND2A, ZFP92, ZGLP1, ZKSCAN4, ZNF185, ZNF208, ZNF215, ZNF239, ZNF256, ZNF28, ZNF324B, ZNF385B, ZNF385D, ZNF460, ZNF473, ZNF488, ZNF521, ZNF541, ZNF554, ZNF570, ZNF610, ZNF622, ZNF628, ZNF646, ZNF667, ZSCAN22, ZSCAN31
